Paper: PMC10760455
Gene lists read by software from the paper's tables and supplementary files (Rummagene). Names were converted to human gene symbols, whatever the organism studied; row order is not kept.

Column: Supplemental_Table_S1.xlsx-Structure_to_Sequence-Unnamed_7
Genes (487): AADAT, AASS, ABCB6, ABCC1, ABCC6, ABL1, ABO, ACAA1, ACACB, ACAT1, ACAT2, ACMSD, ACOT7, ACP6, ACYP1, ADAMTS1, ADAMTS5, ADAR, ADGRE2, ADH5, ADH7, ADK, ADSL, ADSS2, AGER, AGO2, AIFM1, AIPL1, AK3, AK6, AKR1B1, AKR1C2, AKR1C3, AKR1D1, ALAD, ALAS2, ALB, ALDH3A1, ALK, ALKBH2, ALKBH3, ALKBH5, ALPP, ANG, ANPEP, AOC1, AOC3, APIP, APOBEC3B, APOE, APOH, APRT, AQP5, ARG1, ARG2, ARHGDIA, ARL8A, ASRGL1, ATOX1, B3GAT1, BACE1, BAK1, BAZ2B, BCAT2, BCL2L1, BECN2, BIN2, BLVRB, BMP1, BPHL, BRD1, BRD2, BRD4, BRD7, BRPF1, BTK, C1R, CA2, CA9, CAD, CADM3, CAMK2G, CAT, CDA, CDH3, CDK11B, CDK2, CEBPB, CEL, CFB, CFD, CFHR2, CHAD, CHI3L1, CLIC1, CLPP, CLYBL, CMPK1, CNTF, COMT, COQ9, CSF1R, CSNK1D, CSNK2A1, CTH, CTPS1, CTPS2, CTSA, CTSL, CUTA, CUTC, CX3CL1, CYBB, CYGB, CYP3A4, CYP46A1, DAO, DAPK1, DCK, DCLRE1A, DCTN6, DCXR, DDR1, DDX41, DECR1, DECR2, DHFR, DHODH, DHTKD1, DIMT1, DLG3, DMC1, DOT1L, DPYSL3, DTX2, DUSP16, DUSP9, DUT, ECHDC3, EGFR, EGLN1, ELANE, ENAH, ENO1, ENPEP, ENPP4, ENPP7, EPRS1, ERAP2, ERG, ERI3, ETNPPL, ETV5, F11, F12, F2, F3, FABP3, FASN, FBL, FDPS, FEN1, FGF2, FGFR1, FGFR2, FGFR4, FH, FICD, FKBP5, FTH1, FTL, FUBP1, FXN, G6PD, GABBR2, GALE, GAPDH, GAPDHS, GART, GCK, GDA, GDF15, GFPT1, GFUS, GGA1, GID4, GLB1, GLDC, GLRX3, GLS, GLTP, GM2A, GMDS, GNPDA1, GOT1, GPHN, GRIA2, GRM2, GRM3, GRM5, GSN, GSR, GSTK1, GSTO1, GSTP1, GUSB, GYG1, HAO1, HARS1, HCN4, HDAC2, HDC, HENMT1, HIF1AN, HINT1, HINT2, HK1, HMBS, HMGCS1, HMGCS2, HNRNPK, HOGA1, HPGDS, HPRT1, HRAS, HSD11B1, HSD17B1, HSD17B11, HSD17B14, HSD17B4, HSP90AA1, HSPA8, IDH1, IDI1, IDO1, IL17A, IMPA1, IMPA2, ITPK1, IYD, KARS1, KCNAB2, KDM3B, KDM4D, KEAP1, KHK, KIF11, KLC2, KLK6, KRAS, KYAT1, L3MBTL1, LASP1, LDHA, LGALS1, LGALS7, LHPP, LMNA, LTA4H, LTF, LYPLA1, LYZ, MACROH2A1, MALT1, MAP3K11, MAP4K1, MAPK1, MAPK10, MAPK14, MARS1, MAT2A, MCL1, MDH1, MEMO1, MERTK, METAP1, METAP2, MGAM, MID1, MIF, MMAB, MORC2, MSRB3, MTAP, MYH7, NAMPT, NARS1, NDOR1, NME1, NME2, NMNAT1, NMRAL1, NNMT, NNT, NOD1, NOS3, NOTUM, NOVA2, NPL, NT5C2, NT5M, NTAN1, NTHL1, NTRK1, NUDT15, NUDT21, NUDT22, NUDT3, NUDT5, NUDT7, OARD1, OAT, ODC1, OGT, OTC, OXSM, PACSIN1, PADI4, PARK7, PCBD2, PCK1, PCNA, PDE10A, PDE4D, PDILT, PDK2, PDLIM2, PEPD, PFN1, PGK1, PHGDH, PHIP, PIH1D1, PIK3CG, PIM1, PIP4K2B, PKLR, PKM, PLAU, PMP2, PMS2, PNMT, POLA1, POLB, POLH, POLI, POLK, POR, PPARD, PPARG, PPIA, PPIP5K2, PPM1A, PPP1CA, PPP1CC, PRDX2, PRPF8, PRSS8, PSPH, PSTPIP1, PTGDS, PTPN1, PTPRE, PTPRF, PUDP, PUM1, PUM3, PYGL, RAB11FIP2, RAB5A, RAB8A, RBKS, RBP4, RECQL5, REM2, RERG, RET, REXO2, RFK, RHCG, RNASEH1, RND1, ROBO1, ROCK1, RPA1, RPE, RRAD, RRM2, SALL3, SALL4, SARM1, SCO1, SCRIB, SELE, SERPINA3, SERPINC1, SET, SETD7, SHMT2, SKIL, SLC14A1, SLC29A1, SLC2A1, SMAD9, SMOX, SNRPA, SNX27, SOD1, SOD2, SORT1, SOS1, SPIN1, SQOR, SRM, SRP54, SRR, SSBP1, STING1, STK24, STK3, SUMF1, SUMO2, SUPT16H, SUV39H1, SYCP1, SYN3, TALDO1, TARS1, TAT, TATDN3, TDG, TDP1, TEAD2, TET2, TF, THEM4, TK1, TKT, TLR8, TMEM106B, TMEM95, TNKS, TOP1, TOP2A, TOP2B, TOP3B, TP53, TPH1, TPI1, TPR, TRAF2, TRIM11, TRIM3, TRPC5, TTC4, TTLL7, TTR, TXN, TXN2, TXNL4A, TXNL4B, TYK2, TYMP, TYMS, UAP1, UBA5, UBB, UBC, UCK2, UEVLD, UGT2B15, ULK3, UMPS, UNG, UPP2, UROD, USP9X, VIM, VPS4B, VRK1, WDR5, XPNPEP3, XYLB, YARS1, YTHDF2, ZC3H12A, ZMYND11

Column: Supplemental_Table_S2.docx-0-H_sapiens_Gene
Genes (25): ACSM1, ACSM2A, ACSM4, ALDH6A1, ALDH7A1, DHDH, DHRS4, ECHDC3, GLYR1, GOT1L1, HOGA1, MFSD2A, NPL, NRDC, NSDHL, RBKS, SLC16A13, SLC16A9, SLC17A4, SLC17A9, SLC2A1, SUGCT, SVOP, SVOPL, TAP2

Column: Supplemental_Table_S3.docx-0-H_sapiens_Gene
Genes (30): AFG2B, ALDH3A2, ALDH3B1, ATAD1, ATP2B2, ATP2B4, C15orf40, DCTN5, EIF2S1, FIGN, GALE, GFUS, HACL1, LDHB, MAT2B, NAA50, NDUFS2, PEX1, PHYKPL, PSMB2, PSMB3, PSMC3, PSMC6, RARS2, RBKS, RIMKLA, RIMKLB, SLC9B1, TAT, TBPL1

Column: Supplemental_Table_S5.xlsx-Gene_sets-Supplemental_Table_S5_Human_gene_sets_used_in_the_gene_set_enrichment_analysis_The_gene_sets_were_derived_based_on_KEGG_pathways_or_modules
Genes (26): ADPGK, ALDOA, ALDOB, ALDOC, ENO1, ENO2, ENO3, ENO4, GAPDH, GCK, GPI, HK1, HK2, HK3, HKDC1, PFKL, PFKM, PFKP, PGAM1, PGAM2, PGAM4, PGK1, PGK2, PKLR, PKM, TPI1

Column: Supplemental_Table_S5.xlsx-Gene_sets-Unnamed_2
Genes (18): ALDOA, ALDOB, ALDOC, ENO1, ENO2, ENO3, ENO4, FBP1, FBP2, GAPDH, PCK1, PCK2, PGAM1, PGAM2, PGAM4, PGK1, PGK2, TPI1

Column: Supplemental_Table_S5.xlsx-Gene_sets-Unnamed_4
Genes (6): DLAT, DLD, PDHA1, PDHA2, PDHB, PDHX

Column: Supplemental_Table_S5.xlsx-Gene_sets-Unnamed_8
Genes (62): ACSS1, ACSS2, ADH1A, ADH1B, ADH1C, ADH4, ADH5, ADH6, ADH7, AKR1A1, ALDH1A3, ALDH1B1, ALDH2, ALDH3A1, ALDH3A2, ALDH3B1, ALDH3B2, ALDH7A1, ALDH9A1, ALDOA, ALDOB, ALDOC, BPGM, DLAT, DLD, ENO1, ENO2, ENO3, FBP1, FBP2, G6PC1, G6PC2, GALM, GAPDH, GCK, GPI, HK1, HK2, HK3, LDHA, LDHAL6A, LDHAL6B, LDHB, LDHC, PCK1, PCK2, PDHA1, PDHA2, PDHB, PFKL, PFKM, PFKP, PGAM1, PGAM2, PGAM4, PGK1, PGK2, PGM1, PGM2, PKLR, PKM, TPI1

Column: Supplemental_Table_S5.xlsx-Gene_sets-Unnamed_10
Genes (40): ACACA, ACACB, ACAT1, ACAT2, ACOT12, ACSS1, ACSS2, ACYP1, ACYP2, AKR1B1, ALDH1B1, ALDH2, ALDH3A2, ALDH7A1, ALDH9A1, DLAT, DLD, GLO1, GRHPR, HAGH, HAGHL, LDHA, LDHAL6A, LDHAL6B, LDHB, LDHC, LDHD, MDH1, MDH2, ME1, ME2, ME3, PC, PCK1, PCK2, PDHA1, PDHA2, PDHB, PKLR, PKM

Column: Supplemental_Table_S5.xlsx-Gene_sets-Unnamed_12
Genes (42): ACAA1, ACAA2, ACADL, ACADM, ACADS, ACADSB, ACADVL, ACAT1, ACAT2, ACOX1, ACOX3, ACSL1, ACSL3, ACSL4, ACSL5, ACSL6, ADH1A, ADH1B, ADH1C, ADH4, ADH5, ADH6, ADH7, ALDH1B1, ALDH2, ALDH3A2, ALDH7A1, ALDH9A1, CPT1A, CPT1B, CPT1C, CPT2, CYP4A11, CYP4A22, ECHS1, ECI1, ECI2, EHHADH, GCDH, HADH, HADHA, HADHB

Column: Supplemental_Table_S5.xlsx-Gene_sets-Unnamed_14
Genes (85): FAU, MRPL13, RPL10, RPL10A, RPL10L, RPL11, RPL12, RPL13, RPL13A, RPL14, RPL15, RPL17, RPL18, RPL18A, RPL19, RPL21, RPL22, RPL22L1, RPL23, RPL23A, RPL24, RPL26, RPL26L1, RPL27, RPL27A, RPL28, RPL29, RPL3, RPL30, RPL31, RPL32, RPL34, RPL35, RPL35A, RPL36, RPL36A, RPL36AL, RPL37, RPL37A, RPL38, RPL39, RPL3L, RPL4, RPL5, RPL6, RPL7, RPL7A, RPL8, RPLP0, RPLP1, RPLP2, RPS10, RPS11, RPS12, RPS13, RPS15, RPS15A, RPS16, RPS17, RPS18, RPS19, RPS2, RPS20, RPS21, RPS23, RPS24, RPS25, RPS26, RPS27, RPS27A, RPS27L, RPS28, RPS29, RPS3, RPS3A, RPS4X, RPS4Y1, RPS5, RPS6, RPS7, RPS8, RPS9, RPSA, RSL24D1, UBA52

Column: Supplemental_Table_S5.xlsx-Gene_sets-Unnamed_16
Genes (43): IFNG, POMP, PSMA1, PSMA2, PSMA3, PSMA4, PSMA5, PSMA6, PSMA7, PSMA8, PSMB1, PSMB10, PSMB11, PSMB2, PSMB3, PSMB4, PSMB5, PSMB6, PSMB7, PSMB8, PSMB9, PSMC1, PSMC2, PSMC3, PSMC4, PSMC5, PSMC6, PSMD1, PSMD11, PSMD12, PSMD13, PSMD14, PSMD2, PSMD3, PSMD4, PSMD6, PSMD7, PSMD8, PSME1, PSME2, PSME3, PSME4, PSMF1

Column: Supplemental_Table_S5.xlsx-Gene_sets-Unnamed_18
Genes (35): GTF2A1, GTF2A1L, GTF2A2, GTF2B, GTF2E1, GTF2E2, GTF2F1, GTF2F2, GTF2H1, GTF2H2, GTF2H3, GTF2H4, GTF2I, GTF2IRD1, STON1, TAF1, TAF10, TAF11, TAF12, TAF13, TAF1L, TAF2, TAF4, TAF4B, TAF5, TAF5L, TAF6, TAF6L, TAF7, TAF7L, TAF9, TAF9B, TBP, TBPL1, TBPL2

Column: Supplemental_Table_S5.xlsx-Gene_sets-Unnamed_20
Genes (28): POLR1A, POLR1B, POLR1C, POLR1D, POLR1E, POLR1H, POLR2A, POLR2B, POLR2C, POLR2D, POLR2E, POLR2F, POLR2G, POLR2H, POLR2I, POLR2J, POLR2J2, POLR2J3, POLR2L, POLR3A, POLR3B, POLR3C, POLR3D, POLR3F, POLR3G, POLR3GL, POLR3H, POLR3K

Column: Supplemental_Table_S5.xlsx-Gene_sets-Unnamed_22
Genes (36): DNA2, FEN1, LIG1, MCM2, MCM3, MCM4, MCM5, MCM6, MCM7, PCNA, POLA1, POLA2, POLD1, POLD2, POLD3, POLD4, POLE, POLE2, POLE3, POLE4, PRIM1, PRIM2, RFC1, RFC2, RFC3, RFC4, RFC5, RNASEH1, RNASEH2A, RNASEH2B, RNASEH2C, RPA1, RPA2, RPA3, RPA4, SSBP1

Column: Supplemental_Table_S5.xlsx-Gene_sets-Unnamed_24
Genes (76): H1-0, H1-1, H1-10, H1-2, H1-3, H1-4, H1-5, H1-6, H1-7, H1-8, H2AB1, H2AB2, H2AB3, H2AC1, H2AC11, H2AC13, H2AC14, H2AC15, H2AC16, H2AC17, H2AC18, H2AC20, H2AC4, H2AC6, H2AC7, H2AC8, H2AJ, H2AX, H2AZ1, H2AZ2, H2BC1, H2BC10, H2BC11, H2BC12, H2BC12L, H2BC13, H2BC14, H2BC15, H2BC17, H2BC21, H2BC3, H2BC4, H2BC5, H2BC6, H2BC7, H2BC8, H2BC9, H2BW1, H2BW2, H3-4, H3C1, H3C10, H3C11, H3C12, H3C14, H3C2, H3C3, H3C4, H3C6, H3C7, H3C8, H4C1, H4C11, H4C12, H4C13, H4C16, H4C2, H4C3, H4C4, H4C5, H4C6, H4C7, H4C8, H4C9, MACROH2A1, MACROH2A2

Column: Supplemental_Table_S6.xlsx-ribosome_pairs_TMscores_tsv-Unnamed_1
Genes (55): RPL10A, RPL11, RPL12, RPL13A, RPL14, RPL15, RPL17, RPL18, RPL18A, RPL19, RPL21, RPL23, RPL23A, RPL27A, RPL3, RPL30, RPL31, RPL32, RPL34, RPL35, RPL37, RPL37A, RPL39, RPL4, RPL41, RPL5, RPL7, RPL7A, RPL8, RPL9, RPLP0, RPS11, RPS13, RPS14, RPS15, RPS15A, RPS16, RPS17, RPS18, RPS19, RPS2, RPS20, RPS23, RPS24, RPS27A, RPS28, RPS29, RPS3, RPS3A, RPS5, RPS6, RPS8, RPS9, RPSA, UBA52

Column: Supplemental_Table_S6.xlsx-ribosome_pairs_TMscores_tsv-Unnamed_8
Genes (25): MRPL1, MRPL10, MRPL11, MRPL13, MRPL14, MRPL15, MRPL16, MRPL18, MRPL2, MRPL22, MRPL23, MRPL24, MRPL3, MRPL30, MRPL4, MRPS10, MRPS11, MRPS12, MRPS14, MRPS15, MRPS17, MRPS2, MRPS5, MRPS7, MRPS9

Column: Supplemental_Table_S7.xlsx-conserved_and_nonconserved-Unnamed_4
Genes (773): ACBD5, ACVR1C, ACVRL1, ADAMTS4, ADGRG4, ADIPOQ, ADISSP, ADRM1, AGAP2, AGAP3, AGER, AGO1, AGO3, AGO4, AIM2, AKAP1, AKT2, AKT3, ALCAM, AMMECR1, AMMECR1L, ANGPT4, ANK3, ANKRD37, AP1G1, AP1S3, AP2S1, AP3S2, AP4S1, AP5S1, APCS, ARCN1, ARID5A, ARMC6, ARMCX4, ASCL2, ASH2L, ATP5F1E, ATP6V0A1, ATP6V0A2, ATP6V0A4, ATP6V0B, ATP6V0D1, ATP6V0D2, ATP6V1E1, ATP6V1E2, AVPI1, BANF1, BCAM, BCKDHA, BCKDHB, BMPR1A, BMS1, BMX, BRF1, BRF2, BRIX1, BTK, BTN1A1, BTN3A3, BTNL2, BTNL3, BTNL8, BTNL9, C18orf21, C1QA, C1QB, C1QL2, C1QTNF5, C1QTNF9B, C4A, CABYR, CALM2, CALM3, CALML3, CALML5, CALN1, CALR, CALR3, CANX, CAPRIN1, CAPRIN2, CARM1, CARMIL2, CBLN1, CBLN2, CBLN4, CCDC25, CCDC87, CCL21, CD200, CD276, CD4, CD96, CDH10, CDH11, CDH18, CDH19, CDH20, CDH22, CDH4, CDH7, CDH8, CDH9, CDHR3, CDK1, CDKL3, CDKL4, CDKN3, CEMIP, CENPA, CENPT, CENPW, CENPX, CFAP20, CHEK2, CHLSN, CHORDC1, CHRAC1, CIAO2A, CIAO2B, CIP2A, CKAP5, CLC, CLDN25, CLDN34, CLGN, CLMP, CLNS1A, CLP1, CNGB1, COL11A2, COL16A1, COL19A1, COL9A1, COPZ1, COPZ2, CPSF2, CRCP, CRLF2, CRP, CSF2RB, CUEDC2, DAP3, DAPP1, DCLRE1A, DCLRE1B, DCLRE1C, DCPH1, DDIAS, DHH, DHPS, DNM2, DOK1, DOK2, DOK3, DOK4, DOK5, DOK6, DPH1, DPH2, DPH6, DRAP1, DSG1, DSG4, DUSP11, DUSP12, DUSP14, DUSP15, DUSP18, DUSP19, DUSP21, DUSP22, DUSP23, DUSP26, DUSP28, DUSP29, DUSP3, EBI3, ECD, EGFLAM, EIF2B1, EIF2B2, EIF2B4, EIF2D, EIF2S2, EIF5, EIF6, ELOA2, EMD, EME1, EME2, EOLA1, EOLA2, EP300, EPM2A, ERLIN1, ETF1, EVL, EXOSC2, EXTL3, F3, FAABTP, FAAH, FAAH2, FAM170A, FAM199X, FAM216B, FANCG, FARSB, FBXO22, FBXO45, FCRL1, FIGLA, FLT4, FOCAD, FRS2, FSD1, FUNDC2, GAB1, GAB2, GAB3, GAB4, GADD45A, GADD45B, GADD45G, GATB, GNA11, GNA14, GNA15, GNAO1, GNAQ, GNAZ, GNG10, GNG12, GNG14, GNG2, GNG3, GNG4, GNG5, GNG7, GNG8, GNL1, GNL2, GNL3, GNL3L, GRAMD2A, GRAMD2B, GRIFIN, GTF2B, GTF2H1, GTPBP4, H2AB1, H2AB2, H2AC11, H2AC14, H2AC18, H2AC20, H2AC4, H2AC6, H2AJ, H2AL3, H2AX, H2AZ1, H2AZ2, H2BC1, H2BC11, H2BC12, H2BC12L, H2BC13, H2BC14, H2BC15, H2BC17, H2BC18, H2BC21, H2BC26, H2BC3, H2BC4, H2BC5, H2BC9, H2BK1, H2BW1, H2BW2, H3-3A, H3-4, H3-5, H3-7, H3C1, H3C15, H3Y1, H3Y2, H4C1, H4C7, HACD3, HACD4, HAND1, HAND2, HDAC10, HELZ, HMGCR, HSPG2, IFI16, IFNGR1, IFNGR2, IFNL4, IFNLR1, IGHMBP2, IGSF5, IHH, IL10RA, IL10RB, IL17REL, IL20RA, IL22RA1, IL22RA2, IL2RG, IL4R, IL6ST, IMP3, IMP4, INPP5D, INTS11, INTS9, IRAK3, ITGB1BP2, KAZN, KPNA1, KPNA5, KRR1, KRTCAP2, L1CAM, LAMA2, LDOC1, LGALS1, LGALS13, LGALS14, LGALS16, LGALS2, LGALS3, LGALS4, LGALS7, LGALS8, LGALS9, LGALSL, LIG1, LIG3, LIG4, LIN7A, LMAN1L, LMAN2, LMAN2L, LMNTD1, LRP12, LSG1, LYRM9, MADCAM1, MAG, MAP2K3, MAPK8IP2, MARCHF7, MARF1, MBTPS2, MCM4, MCM7, MCM8, MCM9, MCTS1, MCTS2, MEAF6, MED18, MED20, MEFV, MESP1, MESP2, MIF4GD, MILR1, MISO1, MLEC, MMP23B, MMP26, MNDA, MORC1, MRI1, MRTO4, MTG1, MTOR, MUC16, MUSK, MYF6, MYL10, MYL5, MYL9, MYLIP, MYOD1, NACA, NCR3LG1, NDUFA11, NDUFAF1, NDUFAF3, NEMF, NEURL1, NEURL1B, NEURL3, NEURL4, NEUROD1, NEUROD4, NFYB, NFYC, NHLH2, NHLRC4, NIP7, NMI, NOP10, NOP56, NOP58, NOP9, NPTX1, NRARP, NRP1, NRP2, NSA2, NSMCE2, NUDCD2, NXPH4, OLIG2, OPLAH, ORC1, PACRG, PAPOLA, PAPOLB, PAPOLG, PCDH1, PCDH10, PCDH11Y, PCDH12, PCDH17, PCDH19, PCDH8, PCDH9, PCDHA1, PCDHA10, PCDHA12, PCDHA13, PCDHA2, PCDHA3, PCDHA4, PCDHA5, PCDHA6, PCDHA7, PCDHAC1, PCDHAC2, PCDHB1, PCDHB11, PCDHB12, PCDHB13, PCDHB15, PCDHB16, PCDHB2, PCDHB4, PCDHB5, PCDHB6, PCDHB7, PCDHB8, PCDHGA1, PCDHGA10, PCDHGA12, PCDHGA2, PCDHGA3, PCDHGA4, PCDHGA5, PCDHGA6, PCDHGA7, PCDHGA8, PCDHGA9, PCDHGB2, PCDHGB3, PCDHGB4, PCDHGB5, PCDHGB6, PCDHGB7, PCDHGC3, PCDHGC4, PDCD1LG2, PDCD5, PDE4C, PDHA1, PDHA2, PDHB, PEA15, PHLDA1, PHLDA2, PHLDA3, PHLDB3, PHLPP2, PIWIL1, PIWIL2, PIWIL3, PIWIL4, PKP2, PLCL2, PLEC, PLEK, PLEKHA1, PLEKHA2, PLEKHB1, PLEKHB2, PLEKHO1, PLEKHO2, PNO1, POLA2, POLD2, POLD4, POLE2, POLE3, POLE4, POLR1A, POLR1C, POLR1F, POLR2D, POLR2F, POLR2G, POLR2J, POLR2L, POLR3H, POP4, POP5, POP7, PPAN, PPFIBP2, PPP1R14B, PPP2R1A, PPP2R1B, PPP4R1, PRIM1, PRKAG2, PRKAG3, PRMT1, PRMT2, PRMT3, PRMT6, PRMT8, PRPF31, PRUNE1, PSMD5, PSMD6, PSMF1, PTK2, PTK2B, PTK6, PTK7, PTP4A1, PTP4A2, PTP4A3, PTPMT1, PTPN2, PTPRB, PTPRF, PTPRJ, PTRH2, PTRHD1, PTX3, PUS10, PXMP2, PYHIN1, QRSL1, RANBP3, RAP1GDS1, RETNLB, RETSAT, RFPL2, RFPL4B, RIGI, RIPK4, RMND1, RNF123, RNF13, RNF186, RNF212, RNF39, RNGTT, ROR1, RPF1, RPF2, RPL10L, RPL13A, RPL14, RPL15, RPL18, RPL19, RPL21, RPL26, RPL26L1, RPL3, RPL31, RPL32, RPL34, RPL35, RPL35A, RPL36A, RPL36AL, RPL37, RPL37A, RPL39, RPL39L, RPL3L, RPL5, RPL7, RPL7L1, RPLP0, RPP21, RPP25, RPP25L, RPP38, RPS13, RPS17, RPS19, RPS19BP1, RPS24, RPS27, RPS27L, RPS3A, RPS4X, RPS4Y1, RPS4Y2, RPS8, RPS9, RTL8A, RTL8B, SAMHD1, SCGB1D1, SCGB2A2, SCGB2B2, SEC11A, SEC11C, SEC22B, SECISBP2, SECISBP2L, SF3B1, SF3B5, SGIP1, SH2B1, SHBG, SHH, SHLD2, SIGLEC11, SMCO3, SNAP47, SNU13, SOX17, SPO11, SPRYD3, SPRYD4, SPRYD7, SPSB1, SPSB2, SPSB3, SPSB4, SPTAN1, SRP19, SSH1, SSH3, SSX2, SSX5, SSX7, ST6GALNAC2, STK39, STN1, STX19, STX1B, STYX, STYXL2, SUGP2, SUPT3H, TAF10, TAF11, TAF11L11, TAF11L12, TAF11L13, TAF11L14, TAF11L2, TAF11L3, TAF11L4, TAF11L5, TAF11L9, TAF12, TAF13, TAF1A, TAF4B, TAF6, TAF6L, TAF8, TAF9, TAF9B, TANGO2, TBPL1, TBPL2, TCFL5, TCIRG1, THTPA, THYN1, TLCD1, TMEM220, TNF, TNFSF15, TNFSF18, TNKS2, TNN, TNR, TP53I13, TPRKB, TRADD, TRAPPC1, TRAPPC13, TRAPPC3, TRAPPC3L, TRAPPC4, TRAPPC5, TRAPPC6A, TRAPPC6B, TRIM10, TRIM11, TRIM14, TRIM15, TRIM16, TRIM22, TRIM27, TRIM34, TRIM36, TRIM38, TRIM39, TRIM5, TRIM6, TRIM60, TRIM65, TRIM72, TRIM9, TRMT1, TRMT11, TRMT1L, TRMT6, TRPC5, TSEN2, TSEN54, TSLIG1, TSN, TSNAX, TSR3, TTC8, TTLL8, TUBGCP6, TVP23B, TWIST1, TWIST2, TYW3, UBFD1, UFD1, ULK1, ULK2, UPF1, UTP23, UVSSA, VASP, VCAM1, VPS35, WBP11, YTHDC1, YTHDF1, YTHDF3, ZC3H12D, ZGRF1, ZNFX1, ZNRF4, ZPR1

Column: Supplemental_Table_S7.xlsx-conserved_and_nonconserved-Unnamed_13
Genes (334): AASDH, ABCB8, ACO2, ACP1, ADA, ADHFE1, ADSS1, ADSS2, AFG3L2, AK2, AK3, AKR1A1, AKR1B1, AKR1B10, AKR1B15, AKR1C1, AKR1C2, AKR1C3, AKR1C4, AKR1D1, AKR1E2, AKR7A2, AKR7A3, AKR7L, ALDH1L1, ALDH1L2, ALOX5AP, AMDHD2, ANKRA2, ANKRD1, ANKRD2, ANKRD23, ANKRD30BL, ANKRD7, APEX1, AQP1, AQP10, AQP2, AQP3, AQP4, AQP5, AQP6, AQP7, AQP7B, AQP8, AQP9, ASB8, ATP1A1, ATP5MC1, ATP5MC3, ATP7B, AUH, BCL3, BDH1, BDH2, BLM, BOLA1, BOLA2, CAD, CBR4, CDY1, CDY2A, CDYL, CDYL2, CHAC2, CHDH, CLPP, CLPX, CLYBL, CRLS1, CTBP1, CTBP2, CTH, CUTA, CUTC, DARS2, DCXR, DECR2, DHDH, DHRS1, DHRS11, DHRS2, DHRS4, DHRS4L2, DHX15, DHX16, DHX32, DHX33, DHX35, DHX38, DHX40, DLAT, DNAJB7, DNAJB8, DNAJB9, DQX1, DUT, EARS2, ECH1, ECHDC1, ECHDC2, ECHDC3, ECHS1, ECI1, ECI2, ENDOV, FBP1, FBP2, FBXO3, FH, FKBP2, FPGS, GALK1, GAPDH, GAPDHS, GATD3, GFM1, GFM2, GFOD1, GFOD2, GFPT2, GK, GK2, GK3, GK5, GLDC, GLRX, GLRX2, GLRX3, GLYR1, GMPR, GMPR2, GNMT, GPD1, GPD1L, GPI, GPX1, GPX2, GPX3, GPX4, GPX5, GPX7, GPX8, GRHPR, HADHB, HAGH, HDHD2, HEMK1, HIBADH, HPGD, HPRT1, HSD11B1, HSD11B1L, HSD17B1, HSD17B10, HSD17B11, HSD17B14, HSD17B8, HSDL2, HSPA14, HSPA1A, HSPA1B, HSPA1L, HSPA2, HSPA5, HSPA6, HSPA8, HSPA9, HSPD1, HSPH1, HTATIP2, IDI1, ISOC1, ISOC2, KCNAB1, KCNAB2, KCNAB3, L2HGDH, LHPP, LIAS, LIPT2, LOC102724023, MALSU1, MAPDA, MAT1A, MAT2A, METAP1D, METTL15, MFSD2A, MFSD2B, MGST2, MGST3, MIP, MLH1, MOCOS, MRM1, MRPL12, MRPL13, MRPL33, MSH6, MTG2, MTHFD2, MTHFD2L, MTIF2, NDOR1, NEIL1, NFKBIA, NFKBIB, NFKBIE, NFS1, NIT2, NMNAT1, NMNAT2, NMNAT3, NNT, NUDT5, NUDT8, OGG1, OMG, OXSM, PDCL2, PDIA6, PDXK, PFAS, PGAM1, PIPOX, PISD, PLPBP, PNKD, PNPO, POLD1, POR, POTEC, PRDX5, PRSS56, PRTFDC1, PSMD10, PTRH1, PYCR1, PYCR2, PYCR3, PYGB, PYGL, PYGM, QDPR, QTRT1, QTRT2, RBBP9, REXO2, RPUSD1, RPUSD4, RRM1, RRM2, RSAD1, SARS1, SARS2, SH3BGRL3, SLC16A11, SLC16A13, SLC17A5, SLC17A6, SLC17A7, SLC17A8, SLC26A1, SLC26A11, SLC26A2, SLC26A9, SLC28A1, SLC28A2, SLC2A11, SLC2A12, SLC2A14, SLC2A2, SLC2A3, SLC2A4, SLC2A5, SLC2A6, SLC2A7, SLC2A8, SLC2A9, SLC30A5, SLC5A1, SLC5A10, SLC5A11, SLC5A12, SLC5A2, SLC5A3, SLC5A4, SLC5A8, SLC5A9, SLC60A2, SLC68A1, SOD1, SPR, SRR, SSBP1, SV2B, SV2C, TALDO1, TARBP2, TARS1, TARS2, TARS3, TEX30, TK1, TKTL1, TMEM256, TRAP1, TREH, TRMT2A, TRMT2B, TTC36, TXN, TXN2, TXNDC2, TXNDC5, TXNDC8, TXNL4A, TXNL4B, TYMS, UCK1, UCK2, UCKL1, UPRT, UROD, VARS1, WARS2, WRN, WRNIP1, XPNPEP3, YARS2, YBX1, YDJC, YME1L1

Column: Supplemental_Table_S7.xlsx-conserved_and_nonconserved-Unnamed_16
Genes (92): ABCE1, AFG2A, AHCY, AHCYL1, AHCYL2, ASMT, ATP6V1A, ATP6V1D, BBS10, CCT2, CCT3, CCT4, CCT5, CCT6A, CCT6B, CCT7, CCT8, CPSF3, CTU1, DMC1, DPH5, DRG1, DRG2, DYNLRB1, DYNLRB2, EIF5A, EIF5A2, EIF5AL1, ELP3, EMG1, FBL, FBLL1, FCF1, FUNDC1, HDAC1, HDAC2, HDAC3, HDAC4, HDAC5, HDAC7, HDAC8, HDAC9, HUS1, HUS1B, LAMTOR2, LMAN1, MCM2, MCM3, MCM5, MCM6, NANS, NDUFS2, NHP2, NTPCR, PCNA, POLR1D, POLR2J2, POLR2J3, POLR3A, POLR3K, PSMA1, PSMA2, PSMA3, PSMA4, PSMA5, PSMA6, PSMA7, PSMA8, RAD1, RAD51, RAD9A, RAD9B, RIOK2, RPL17, RPL30, RPL8, RPLP1, RPLP2, RPS11, RPS12, RPS15, RPS2, RPS23, RPS5, RPSA, SEPSECS, TBP, TCP1, TRABD, TRMT61A, TRMT61B, URI1
